Source: Rummagene, which extracts columns of genes from supplementary tables. Genes are given as human symbols even where the study used another organism, and not in the table's order.

Genes (8): CHEK2 CDC5L NCAPG FAR1 PPT1 CDC45 CDC6 RAD21
Column: mmc1.docx-3-Gene_name

Genes (15): RPL36A UTP15 IMP4 NOL6 SNU13 BMS1 LSG1 UTP4 UTP6 EMG1 RPS27A WDR36 UTP18 PWP2 RBM28
Column: mmc1.docx-5-Gene_name

Paper: PMC13519621
